Source: Rummagene, which extracts columns of genes from supplementary tables. Genes are given as human symbols even where the study used another organism, and not in the table's order.

Genes (50): BCL11B ABI1 AFF3 ARID5B ABCA4 BIRC3 AKAP9 BRD3 BMP4 BCOR ASPSCR1 BAP1 ASXL1 BRCA1 ARNT ARHGEF12 ATIC ACKR3 ARID1A APC AKT1 BCL2 BARD1 BCL6 ATM AFF1 BCL3 BCL9 ARID2 BRCA2 BCL10 ACSL6 BCL11A ABL2 ABL1 AXIN2 ALK AMER1 ATRX ARHGAP26 ACSL3 BLM BCL7A AKT2 BMPR1A BRAF AFF4 BCR ABCD1 ALDH2
Column: 41598_2020_78370_MOESM2_ESM.xlsx-S2_Germline_genes-Supplemental_table_2_-_Genes_analysed_in_constitutional_DNA
Caption: Supplementary Tables

Genes (50): CBFB CDK6 KNL1 CDKN2C CIC CDH1 CCND3 CARS1 CLTC CDC25A WDCP CIITA CEBPA CCND1 CLTCL1 CCND2 BRD4 CCNB1IP1 CCDC6 CBL CDK4 CD274 CARD11 CHIC2 CD79B CBFA2T3 CDK12 CBLB CCNE1 CASP8 CHN1 CLP1 CHCHD7 BTG1 CDC73 CANT1 CDH11 CDKN2A CHEK2 BUB1B BRIP1 CDX2 CD74 CBLC CD79A CAMTA1 CASP10 CDKN1C CDKN1A BTK
Column: 41598_2020_78370_MOESM2_ESM.xlsx-S2_Germline_genes-Unnamed_1
Caption: Supplementary Tables

Genes (49): DDB2 POU2AF3 EPCAM CNTRL DICER1 ERG ERCC1 CREBBP DEK DIS3L2 DNMT3A DDX5 ELN ELF4 DIP2B ELANE ELK4 DUSP10 EP300 ERCC5 CYLD CRTC3 DKC1 EIF4A2 CRLF2 ERBB2 ELL DDIT3 CREB3L2 DAXX CRTC1 DDX6 CNBP EML4 ERCC2 DNM2 EPS15 COX6C ERCC4 COL1A1 CTNNB1 CREB1 EIF3H EGFR CREB3L1 EBF1 DDX10 ERCC3 ECT2L
Column: 41598_2020_78370_MOESM2_ESM.xlsx-S2_Germline_genes-Unnamed_2
Caption: Supplementary Tables

Genes (50): FCRL4 EWSR1 FAP FCGR2B FHIT TENT5C ETV1 FLNA FANCB EXT1 FUS ETV4 FGFR3 FH FRG2 FLCN EXT2 G6PC3 FBXO11 FGFR2 FANCG FANCM FLT3 FIP1L1 ETV5 FEV FOXL2 FANCI FUBP1 FSTL3 FGFR1 FOXO1 EZH2 FRG1 FANCE ABRAXAS1 EZR FANCA FANCD2 FANCC FBXW7 FANCF FOXO4 FNBP1 FANCL ETV6 FOXO3 CEP43 FOXP1 FLI1
Column: 41598_2020_78370_MOESM2_ESM.xlsx-S2_Germline_genes-Unnamed_3
Caption: Supplementary Tables

Genes (49): HMGA2 HSP90AA1 GAS7 ITK HLF HOXA13 IL2 GPC3 IGH IKZF1 HOXD11 GATA3 H4C9 GREM1 HSP90AB1 IDH1 HNRNPA2B1 HEY1 IRF4 IL7R GMPS HIP1 IGL HOXA9 GAR1 GNA11 HOXB13 GOPC HOXC11 GPHN IL6ST HAX1 HOOK3 HOXA11 HOXC13 IDH2 H3-3A HRAS HERPUD1 HOXD13 GATA2 GNAS IL21R HMGA1 GOLGA5 IGF2R GATA1 GNAQ IGK
Column: 41598_2020_78370_MOESM2_ESM.xlsx-S2_Germline_genes-Unnamed_4
Caption: Supplementary Tables

Genes (48): JAZF1 JAK2 LCP1 LYL1 JAK3 LMO1 JAK1 KDM5A MALT1 MAP2K2 KLK2 KIT KIF5B MED12 LAMA5 LRIG3 MDM2 MAML2 KMT2A MAP2K1 LHFPL6 KDM6A MDM4 KRAS KLF6 MAF MAFB LASP1 KDM5C LIFR MAP2K4 KAT6A KMT2C MFN2 KIAA1549 KAT6B LPP KTN1 JUN LCK KDSR MAX KMT2D MECOM MEN1 MET KDR LMO2
Column: 41598_2020_78370_MOESM2_ESM.xlsx-S2_Germline_genes-Unnamed_5
Caption: Supplementary Tables

Genes (50): NCOA2 NOTCH2 MPL MITF NIN NDRG1 MLLT1 MSH6 NFKB2 MNX1 MYB MN1 MSH2 NHP2 NCOA4 NRAS MRTFA NF1 MSI2 MYD88 MLF1 NFIB NOTCH1 MSN NPAT MUC1 AFDN MTCP1 MYC MLLT10 NCKIPSD MRE11 NCOA1 NFE2L2 MLLT6 NF2 NONO NBN MUTYH MLH1 MLLT3 NPM1 NOP10 MYCL MYNN MLLT11 NR4A3 MYCN NACA NKX2-1
Column: 41598_2020_78370_MOESM2_ESM.xlsx-S2_Germline_genes-Unnamed_6
Caption: Supplementary Tables

Genes (50): OMD PALB2 NUP98 PER1 POT1 PDE4DIP OTX2 PDGFRA PLAG1 POU5F1 PCSK7 PBX1 POLD1 PCM1 PDCD1LG2 PHF6 PMS2 NSD1 POLD3 PBRM1 POU2AF1 P2RY8 PMS1 NTRK1 POLE PALLD PIK3CA PAX7 PPM1D PICALM PML PMEL OLIG2 PAX3 PAX8 NUMA1 PHOX2B PDGFB PAX5 PATZ1 PIK3R1 NUTM2A NTRK3 PPARG NUTM1 NUTM2B PIM1 PDGFRB NUP214 PINK1
Column: 41598_2020_78370_MOESM2_ESM.xlsx-S2_Germline_genes-Unnamed_7
Caption: Supplementary Tables

Genes (50): RBM15 RBM8A PRDM16 PRDM1 RPS17 PRCC REL RPS24 RHPN2 RPL35A RECQL4 PTPN11 RAD51B RABEP1 ROS1 PTCH1 RPL5 PPP2R1A RAD51D SBDS RAP1GDS1 RAG2 PRRX1 RANBP17 PRF1 RAF1 RPN1 RAD51C RAG1 PRKAR1A RALGDS RPL11 RAB27A RET RARA RMI2 RNF213 SCN9A RHBDF2 SCG5 RB1 RPL22 PSIP1 RPS19 RPS7 RHOH RUNX1 RTEL1 RAD50 PTEN
Column: 41598_2020_78370_MOESM2_ESM.xlsx-S2_Germline_genes-Unnamed_8
Caption: Supplementary Tables

Genes (50): SDHAF2 SDHB SS18L1 SF3B1 STK11 SMARCB1 SHROOM2 SEPTIN9 SRSF2 SRSF3 SMAD4 SH2D1A TAL2 STXBP2 SMAD7 SYK SLC45A3 SHOC2 SS18 SFPQ SPRED1 STX11 TCEA1 SDHC SH3GL1 SOS1 SPECC1 SH2B3 SUFU SDHD SSX4 SNX29 SMARCA4 SOCS1 SSX2 SDC4 SRGAP3 SEPTIN6 SMC1A SEPTIN5 SUZ12 SET TAF15 TAL1 SDHA SMO SOX2 SSX1 SLC34A2 SETD2
Column: 41598_2020_78370_MOESM2_ESM.xlsx-S2_Germline_genes-Unnamed_9
Caption: Supplementary Tables

Genes (49): WRAP53 TP53 USP6 U2AF1 TPM4 WAS TINF2 TFRC TRB TSC2 TNFRSF17 TSHR NSD2 TRIM27 TET2 TCL1A TOP1 TGFBR1 TLX3 TLX1 TNFRSF14 TRA TERT TSC1 TRD TCF3 TTL TRIM33 TNFAIP3 TMEM127 TCF12 UNC13D TCF7L2 TRIM24 TRIP11 TET1 TMPRSS2 TYK2 TFE3 TFG WIF1 TPM3 TGFBR2 TCF7L1 TFPT VHL TPR TRG THRAP3
Column: 41598_2020_78370_MOESM2_ESM.xlsx-S2_Germline_genes-Unnamed_10
Caption: Supplementary Tables

Genes (15): YWHAE ZMYM2 ZNF384 XPC ZBTB16 WT1 ZNF331 VTI1A ZNF521 XPA XPO1 WWTR1 ZRSR2 XRCC2 WRN
Column: 41598_2020_78370_MOESM2_ESM.xlsx-S2_Germline_genes-Unnamed_11
Caption: Supplementary Tables

Genes (498): IARS2 PARP9 PKD1 DPYS ERCC2 IFRD2 TTN AKAP12 CLCNKA C1orf159 CCDC141 PNKP BMS1 CEBPA SI SNTG1 CGN TTI1 GOT1 DGKK H3-3A ABCA9 OSR2 POLE GFAP MYRIP CEP290 TRAF3 TG ZNF676 SP110 EZHIP GRIN3A ALDH1L2 DSG3 AUTS2 GIMAP6 BFSP1 NLRP4 SGK3 ZNF878 PSG2 FLT1 ARHGAP29 CLDN6 ABCB5 SACK1B MS4A14 CITED1 MYH15 S100A11 DDX53 TRPM2 KIDINS220 ANO3 GJA3 PHLDB3 B4GALT2 GLIS3 GORASP1 MED12L SS18 RHAG NDUFAF7 DLGAP1 VCAN RTN1 BRCA1 ZNF618 GIPC1 ITGA2B BAZ1B MYO10 CCDC138 USP6 TCHP SPPL2C ILF3 GRIA3 FAM180A NTSR2 GAL3ST2 CHRNB1 WRN SAMD9 YAP1 WDFY3 INSR EVPL GRIK4 DGKI ZC3H12B ZNF292 ATP10B SPTA1 CFAP44 PTPRN LRRIQ1 SLC35B4 MVK SNRPB2 A2M HYDIN FER1L6 RAB3GAP2 PCDH15 MYBPC2 HTR2A IGF2R ZNF845 CACNA1D DYNC2H1 MEGF10 MGAM EPPK1 IQGAP3 TRIP6 CGNL1 COL4A3 ABLIM3 ADCY5 PLEKHG1 FAM107B KRT31 DNAH11 OSMR IMPG2 APEX2 FN3KRP SCN8A RPS7 ANKRD6 PALM A1CF ANK2 UNC5D NEUROG1 MYH2 NOMO3 ERN1 ADRA2B PLA2G3 GLT6D1 CCT6B ELOVL7 KTN1 GMPS PSD3 DYSF ZNF519 GPR119 CCDC57 GTF3C5 SETBP1 RAD51AP2 PFKL ZNF879 XPO6 OR5T1 EHMT2 VWF ST6GAL1 S1PR5 HYAL1 HLA-DOB WNT8B ECPAS CDH18 ACTRT2 PSD4 CUX1 ACOXL CRAMP1 ARID2 VCAM1 SETSIP LRRC8E USP11 EIF4ENIF1 TTLL6 TMEM131L ACSS2 VPS41 SORCS1 REG1A DICER1 SLC5A7 TMPRSS11E ZFAT PF4 ENOX2 CADPS2 ENDOV PRSS56 TRABD2B THRAP3 UNC45B MTCL2 OR9G4 CAPS SS18L1 TUBB8 SND1 SCN9A FBN3 PZP OR4K17 TMEM102 SLC1A1 BNIP5 BMP8B FGF4 FBXO22 PI4KB ANKRD31 GRAMD1A PCDHGA8 VPS45 TSC22D2 MYO16 SH3GL3 TIGD1 TSPEAR CYLD KLHL7 SLC38A4 ATAD5 CNOT7 MBD5 PYHIN1 CCDC160 CXCL12 PRR23C UPF1 HEATR6 USP9X ENPP3 VCF2 SULT1E1 TP53BP1 MUC7 CTDP1 AHNAK2 CDHR2 BBX KIF6 ZNF646 MSI1 ENTPD1 SAMD5 UBR4 TBC1D30 NLRP9 GPR68 DENND2B SIGLEC1 NBR1 OR2L13 SPTBN2 E2F8 SUSD1 TMEM132B TDRD6 PGLYRP4 GFRA1 PCDHGB1 CLSTN2 TDRD5 KCNU1 INTS7 STXBP6 FSCN3 GTF3C1 NEURL4 CRX SH3RF1 EYA2 DRP2 P4HA1 MRPS34 TCIM KIAA1549 DNAH17 RNF123 ZFYVE28 CYBRD1 CLEC4E FAT1 KCNH2 SMIM35 C19orf53 PRAMEF2 HS6ST1 ANKRD40 ADGRV1 SLC27A5 FGFR1 ISM1 MAP3K14 NOP14 CREB1 TXNDC5 ABCB1 IFFO1 MACF1 PM20D1 SP7 TXNDC11 CA6 PCNA ISOC1 SLC35F6 MAST4 STX12 NIPAL1 MYH6 NOTCH2 OR4A47 POLR2A NECTIN2 PSG5 ANGPT4 GJA8 VGF PPM1B MRC2 TNF GIMAP2 LINGO1 ESPL1 KRT35 NOXA1 RELN LNX1 XIRP2 AP2A2 SLC5A10 IGSF22 ATP8B3 ASB10 RFPL4A DDX60 CARNS1 NCAN KRAS PNPLA3 PCLO SOX7 MUC16 SORL1 AP3B1 UGGT1 SLC4A1 JAG2 COL11A2 DNAAF2 INTS5 ACIN1 MORN1 EXPH5 ABCC2 PXDN CSRNP1 MUC6 ARB2A C3 DNAH3 FADS6 AKAP8 CREG2 FAHD1 OTX1 BLTP2 SMU1 CCDC170 GUCY2C ZNF391 GALNT17 NEBL PRKG2 NUP205 ACSM2B PSME4 B4GALNT3 ZNF800 SCN4A ZNF516 CASKIN2 ISCA1 FTSJ3 GPANK1 FZD5 MAP2K7 AKR1D1 RP1 ZNF416 PHOX2B FOXK2 CDCA8 SQSTM1 MUC17 CYB561 SLC2A12 OR5AS1 WAPL VWC2 GBP4 DOHH NCKAP5 OPHN1 PIGQ CCDC66 RNF145 CKMT2 KIF18B LRRC39 FOXN4 CCDC74B IL12RB2 ALK ZNF638 CD1C CCDC88B BUD23 ZNF229 SACS SAMD11 CHAC1 INPP5F KIAA2012 ZNF316 GDA TAF4B TASL CEP120 GNG7 TRIO DOCK2 CCDC157 NR5A2 YDJC ADAM22 ARHGEF26 LYPD3 PKHD1L1 MUC19 CFH SIGLEC10 MS4A12 CHODL RXFP1 NOTCH3 TTC17 SCAP ACOX3 SIN3A CYP4A22 CDK5RAP1 MUC5B PRR12 REPS2 ARHGAP23 ZNF25 INTS6L PHF6 GPR162 ALAS2 ARID1A LMTK3 GPR142 DZANK1 ORC1 EIF4A3 ARHGEF38 SP2 RGS8 GLI2 CSF2RB LIPG PROCA1 FTCD NUBPL TBC1D19 AACS ZNF814 ABCA7 CLDN34 MS4A3 OR56A1 TPM3 CHAT TLR10 TAS2R9 AFG2B FSCN1 ODF2 PWWP2A TBC1D22B
Column: 41598_2020_78370_MOESM2_ESM.xlsx-S3_SNV-Unnamed_8
Caption: Supplementary Tables

Genes (148): CNTN5 FKBP15 ARID1B SLC6A18 AGBL4 VAV2 ARNT2 THSD4 PPARGC1A JMJD1C ZNF280D ADAMTS17 UPB1 DLGAP1 SLC38A7 HERC1 NAA60 CRHR1 TJP1 NRXN1 VRK1 CDC42BPB PTPN9 FH DPYD CORO2B LRRC4C PIK3C2B HPSE2 LINGO1 PLXND1 NEK11 DPY19L4 WNT2B KRT34 F2R KSR2 PSPC1 TRIM71 CSMD3 FOXP1 KDM2A SLC4A5 DLG2 IL7 GATA4 PI4KB SHROOM4 PLEKHH2 SNRPC ERO1A PALM2AKAP2 EMILIN2 ELAVL2 CAMTA1 TERT ADD1 AUTS2 AGMO CRB1 ATG5 RELT PPFIA1 ABCB5 HOMER1 ZFP41 PFDN1 CNTNAP2 IQGAP1 KCNH1 FSTL4 TMPRSS15 NUBPL TOGARAM2 TP63 SEMA3C PDCD6 ATRX HDAC5 OR51B5 CLGN MMAB IKBKB KCTD13 AGPAT3 PTPRM MYT1L RABGAP1L MED12L ZNF660 FCHSD2 CHODL NPFFR1 MED13L PKHD1 ACTN1 CFAP54 ADARB2 LSAMP GPM6A CDIN1 ZMYM2 FMN2 DENND2A OPCML PLXDC1 RBMS3 GRK5 PTGER3 ASIC2 USP46 KLHL32 SFXN5 RPTOR CNOT6 CHRM2 NELL2 NRG2 DIPK1B TENM3 CDH12 ADAM12 CHD1 DPP6 PDIA4 PPP3CA DMD CASC3 PPP2R2B AGTPBP1 FNTA DDX6 WDR46 TESMIN ADAMTS7 AMD1 HTR1F GFPT2 EEFSEC HK2 NMNAT1 CAPN13 NEGR1 SLIT3 AMOTL1 NCAM2 FGF12 AGBL1
Column: 41598_2020_78370_MOESM2_ESM.xlsx-S4_SV-Unnamed_10
Caption: Supplementary Tables

Genes (15): ALK EBF1 TET1 ERBB2 EP300 POLE FOXP1 WRN TSHR CHEK2 BRCA2 FANCM KDSR CTNNB1 BARD1
Column: 41598_2020_Article_78370.nxml--Gene
Caption: variants in 565 genes with established associations with sporadic and/or hereditary cancer (Supplemental Table **2**)  Possibly damaging/pathogenic germline variantsCTNNB1TSHRFOXP1BRCA2KDSRCHEK2MRTFA (MKL1)EP300ALKBARD1WRNFANCMERBB2EBF1POLETET1

Paper: PMC7775426
